Paper: PMC11126453
Source: Rummagene, which extracts columns of genes from supplementary tables. Genes are given as human symbols even where the study used another organism, and not in the table's order.

Column: 11626_2023_824_MOESM1_ESM.pdf-1-Gene
Genes (11): GATA4, HAND1, NANOG, TBXT, MESP1, SOX7, GAPDH, GATA6, MESP2, SOX17, FOXA2

Column: 11626_2023_824_MOESM2_ESM.xlsx-Sheet1-GeneSymbol
Genes (269): SPRY2, STX17, MPP3, PHC1, CHD6, SLC9A7, LARP4, GGTLC1, COX6A1, CHRM2, TET1, GP1BB, ING4, LRP1, PCDHGB4, ACVR1C, CST5, RDH8, MLXIP, CERCAM, SART3, SMARCC2, IFITM3, NOL4L, CEP83, ATP8B1, GJB7, APOBEC3D, ZNF610, PLSCR4, GUCY2C, SFSWAP, HSD17B6, TMPO, ZDHHC17, TSPAN9, PCBP2, ITGA7, FGF4, LMBR1L, CACNB2, RAB21, KDM4C, ZNF585B, BRAP, SUSD2, DMTN, CASP10, LTBR, DNAJC14, VEZT, CTSO, KAT7, CLEC18B, CMAS, KDM7A, TM7SF3, NAP1L1, KCTD10, DDX55, GDA, ADAMTSL4, TBC1D23, NLRP7, ARRB1, CNOT2, CHST11, BMI1, NOTCH2, RECQL, G0S2, PLCB1, ZNF384, CRIP1, RASSF8, PDK1, MDGA2, SLC2A3, RAG1, ANKRD28, ABHD12B, NIPA1, PARP11, ZNF501, CHRM3, PLBD1, ZNF316, ANKRD44, BCAS3, VCX2, NRGN, MATCAP1, ZFC3H1, TRDN, RIMKLB, VAMP5, TNS4, PPFIA4, PGM1, TWF1, ATXN2, ACSS3, APOBEC3C, URB1, NUP107, FOSL1, TBC1D15, FGD4, GRIK2, PRH2, HIP1R, POU6F1, PCED1B, PAN2, ZNF880, PCDHB11, ZNF135, GOLGA3, GALNT6, DDIT3, TM9SF4, LHFPL1, HNRNPA1, RBM19, FHIP2B, POTEI, FAR2, SRGAP1, ZC3H10, ATP5MC2, PPP1R12A, GALNT8, CCDC59, OS9, EEA1, SLC35E3, RLIG1, VWDE, EDIL3, SYNPO2L, PPP1CC, ZNF10, SPINK5, POTEB, HCFC2, IRAK4, ZYG11A, NME8, PRB4, BMPR1A, CST3, KRT18, MDM2, ARHGAP25, WHAMM, AMT, RNFT2, FAM227B, ERGIC2, KDR, RXYLT1, TOR4A, IL1RAP, KIF16B, IFITM1, RPL6, ZNF559, VSIG10, TROAP, ETNK1, CRY1, NF1, POC1B, TRAF3IP2, VENTX, FAM90A1, PTPN11, A2ML1, WNK1, MON2, ZNF84, CFLAR, RBP5, MTERF2, RND3, ZNF302, PCDHA6, ZNF850, IL23A, WWC3, NACA2, PRRT4, TIGD7, DDX11, NFE2L3, SUDS3, RAB3IP, PLEKHA5, CD9, LRRC34, SPRY1, WNT5B, SLC47A1, CKAP4, HMX1, CPN1, ALDH2, YBX3, PCDHB16, VCY, HELB, MPHOSPH9, AGBL4, ESYT3, PCDHB8, SCRN3, E2F7, DNM1L, ZNF891, KDM2B, PYROXD1, NUDT4, RPAP3, ETV5, EFEMP1, STAT6, PCDHB5, ZSCAN20, ARL6IP4, PFDN5, PPM1H, ADIPOR2, HSPB1, FBN3, ZNF605, ZNF383, TGM1, SHMT2, DHRS2, CFHR4, CAPS2, DIABLO, CD177, SLC16A2, SLFN13, SLCO1A2, ERP29, KMT2D, FAM24B, POTED, PCDHB15, ARSL, SPPL3, FGFR1OP2, PHF20L1, CCNT1, SLC2A14, CBFA2T2, USP15, STAC3, ACTR6, CCND2, ECPAS, TMTC1, CTBS, DRAM1, EDNRB, NXPH4, ANKLE2

Column: 11626_2023_824_MOESM3_ESM.xlsx-Sheet1-GeneSymbol
Genes (283): STOX1, CRCP, NLN, ZNF345, HS3ST5, ALMS1, INPP4A, ICMT, HARBI1, MTHFR, DGCR2, HNRNPCL1, ZC3H18, WEE1, BMERB1, MCM4, KCNC1, LRRTM4, VGLL3, DPYSL5, PAM, ADAM22, NFYA, SDC2, ZNF672, CTPS2, ZNF8, SPATA24, LMNB2, CDCA7, KIF1B, TRIM23, SPIRE2, UROS, ALAS2, GASK1A, CEND1, IFT38, ARMCX4, THOC5, FAXC, PUDP, SLC26A2, TYW3, SPHK2, ASPNAT, TTLL7, ZNF688, PRKACB, C1orf216, KTI12, ARMCX5, ZNHIT6, EFR3B, MTCL3, E2F2, NNAT, LY9, VIL1, ZNF232, ARID1B, WDPCP, ZNF790, KIAA0408, VEPH1, NBEA, GALNT16, CFAP298, SPACA1, ATXN1L, CHCHD2, STAG2, ZC3H14, PM20D2, PDZRN3, APEX1, SORD, LYSET, SLC25A15, FIRRM, LPIN2, ATP11C, KRTAP13-4, ZCCHC17, CFAP418, KYAT3, BTBD7, SLC25A13, PAQR4, CEBPZ, NOVA2, SPEF1, DHFR, VDAC3, C3orf38, IFT20, SIK3, EXD3, SMG8, NT5C3B, ZSCAN22, MICAL1, TIPIN, PKP4, ZBTB8A, BRCA1, TBC1D7, TCF25, SOBP, LACTB, OR1D2, MKKS, DEGS1, CHST10, DNAAF5, C1orf21, RFC2, SMARCA5, CEP15, ATP6V0A1, CCNYL1, SCHIP1, CLDN9, WWC1, PRKG1, P2RY2, TRAF7, SERP2, ATAD2, CNOT10, ARG2, DCTPP1, TRIM35, SLC9A6, HYAL3, DPYSL2, FAM185A, SMC1A, CPSF3, TPGS2, NUP62, CMC4, EID1, DAP, ZBTB24, EEFSEC, FHL2, CREB3L2, LPAR4, HDAC4, TRERF1, CBY1, GPR68, AMD1, DR1, POLR2F, NUDT3, DBNDD1, RADX, HERC1, NDUFAF7, GNAO1, PAK3, ABHD8, RAPH1, PTPN21, ZNF358, POLE2, CLDN10, IQCE, CXADR, TTBK1, SAMD15, CHGB, TPM1, PAIP1, FRAT1, FRAS1, ARHGAP35, UBLCP1, AMACR, KLHL13, MAP7D3, UCHL3, HNRNPA3, PDLIM3, TPGS1, ZNF385D, C1QTNF1, COMMD10, FAHD1, RAP1GDS1, RNF214, PIERCE1, MED12, SFMBT1, EML1, ZMAT2, BORCS6, TIAM2, C4orf46, FREY1, DPP3, RNASEH1, FAM199X, FADS1, GATB, TTPAL, BCL11A, WDR53, DNAJB5, ARV1, TSPAN17, SMC6, RBM38, GINS4, ARNT2, LIMK2, SNX29, FAM131B, SLC9A4, VPS53, CTTNBP2, EXOC6, WDR35, KCNQ3, CT47A11, PDSS2, PLPP6, PNMA1, SF3B3, NAP1L3, GLMN, WTAP, DMAP1, MELK, DHFR2, NUDT10, C14orf132, LGR6, SNRNP25, FLT1, FASTK, TRPC4, ZDHHC15, MDC1, SDHC, RABGAP1L, HAPLN3, PLEKHJ1, SUMF1, MRFAP1L1, MRFAP1, STXBP5L, PCNA, RBL1, WASF1, ZSCAN16, PNPO, PAK4, GNPAT, PRPS1, AKAP12, NASP, ZNF799, AJUBA, HS3ST2, KCNN2, PTPRN2, CEP162, ZNF488, PCLAF, ZSCAN26, GJA1, FRY, NXPH2, LARGE2, SLC9A8, EGLN2, ZKSCAN7, MEPCE, ASB16, ARF4
